Paper: PMC7836158
Source: Rummagene, which extracts columns of genes from supplementary tables. Genes are given as human symbols even where the study used another organism, and not in the table's order.

Column: 12985_2021_Article_1499.nxml--Gene_number
Caption: musimon ferritin light chain (FLC) (XP_011998831.1), polyadenylate-binding protein 4 isoform X1 (PABPC4) (XP_004001875.1) (Table **2**)  The table summarizing the results of sequencing analyzes resultsC1C2C4C5C6C7
Genes (5): C2, C4A, C5, C6, C7
